Paper: PMC11493663
Gene lists read by software from the paper's tables and supplementary files (Rummagene). Names were converted to human gene symbols, whatever the organism studied; row order is not kept.

Column: DataSheet1.pdf-1-Gene
Genes (16): ADORA2A, ALOX5, CLC, FCER1G, IL33R, IL5RA, LSS, MAP3K1, MX2, NOD2, ORMDL3, PTGDR2, SELPLG, SEMA4A, STAT1, STAT5B
